Paper: PMC10102026
Source: Rummagene, which extracts columns of genes from supplementary tables. Genes are given as human symbols even where the study used another organism, and not in the table's order.

Column: 41467_2023_37914_MOESM10_ESM.xlsx-Primers-Gene_name_version
Caption: Doxycycline-regulated expression of BirA*, BCAS2, CSE1L, DYNLL2, KIF20A, KPNA1, KPNB1, MTUS1, NUP3**7**  Supplementary Data 7
Genes (23): PRDX6, KPNA2, XPO1, KRT5, RANGAP1, NUTF2, AREG, NPIPB11, RANBP1, NFKBIA, GAPDH, HINT1, SOD2, PPIA, CSE1L, GUSB, RANBP3, RAN, DUSP6, KPNB1, NUP37, KPNA1, RCC1

Column: 41467_2023_37914_MOESM5_ESM.xlsx-398386_2_data_set_7469035_rs05s-SYMBOL
Caption: ready to tackle multicellular phenomena like DEs. We adopted a premise similar to recent work**2**  Supplementary Data 2
Genes (340): PTGFRN, NAV2, SAR1A, CHD3, NDUFS8, VIM, MARCKS, SDHC, MGST1, KRT16, S100PBP, ALDH7A1, DHX9, MRPL14, BIRC3, RPL15, PHF11, ZC3H4, SNX14, DDX50, MRI1, RNASEK, SCARB2, PRDX3, YPEL5, ANXA1, GSTA4, PHPT1, POP1, DENND4C, MRPL33, CDKN1A, IVNS1ABP, PLRG1, SAP130, ARV1, TM2D3, NOL12, TBC1D14, WNK1, CLTA, AP3M1, RSL24D1, SRSF1, PTBP3, SQSTM1, AKR1B1, LRRC59, ASS1, DYNLRB1, CDON, SLC25A4, MIF, GTF2A2, TPI1, RAB6A, NME1, SLC9A4, SHROOM3, ANKFY1, ELMOD3, TRAM1, GATAD2A, SFRP1, PNPT1, GGCT, POLR1D, ERP29, CSNK2B, WASL, PTP4A2, ZFAND1, GYG2, MTCP1, WARS2, ATG2A, NIPSNAP1, SNRPF, KPNB1, DARS2, SRSF2, CYTH3, HNRNPR, MRPS12, BTG1, PFKP, SUZ12, FLVCR2, COX17, TMEM192, CFDP1, PIGO, ZNF568, FAHD1, ZFAND5, GNL2, GART, TIMP2, NSMAF, CD86, SPCS2, ATP2A2, TMEM51, GGNBP2, PPP1R10, TBCB, LAMB3, BAHD1, CDC14B, EFR3A, UAP1, PPM1G, SEC31A, TRAFD1, SQLE, PTEN, TTI1, NOP58, SNX15, BLVRB, JUP, MTPN, GADD45GIP1, RAB1B, XRCC6, ZNF165, STRIP1, MBNL1, PPCS, STX16, FLRT3, WDR41, COMT, KIF20A, TXNDC17, FASTKD4, ATP5MC1, PUDP, ARMC10, EIF4A1, GTPBP3, SPRR1B, COPS5, PTMA, CYB561, SPRR1A, XPO1, PKM, SYF2, DLG5, PGRMC1, SBDS, ARHGAP45, LINS1, TTLL12, DYRK2, TUBB4B, CTCFL, SH3BP5L, APH1A, PTGES3, SKP1, CKS1B, BTG2, RGS16, PSMA6, MTUS1, ATOX1, SYVN1, MIF4GD, POLR2I, GRPEL1, TULP3, SLC31A1, ATP6V1F, N4BP1, ME1, NDUFS2, CAPG, PSMB3, SLC22A5, MAOA, APTX, AHNAK2, UXT, DBI, INTS7, PTK2, TMEM41B, ANKRD28, MPST, AUP1, UBAP1, UBR2, LAP3, SPIRE1, EIF3B, OGT, CDK9, ZNG1A, ABHD10, ATP5F1A, COQ9, CAST, DSP, APLP2, DYNLL2, ZNF69, SSR4, PPP4C, KARS1, TACC2, CST3, TMEM117, ZNF239, DHX40, OCRL, YWHAB, AKR1C3, HMGN3, TSEN2, TMEM184C, CLCA2, CDC25B, CLTCL1, FTL, AKAP13, SELENOS, DCTN2, SKIC8, EIF4A2, DNM1L, SNAPIN, CCNE1, MYOF, CUTA, UBE2Z, CSE1L, TNFRSF10B, PNRC2, AP3B1, SKP2, GPX8, ALCAM, RGMB, CLSTN1, TMEM131, TPR, RNF145, RAB32, B9D1, PPP2R5E, H3-3A, HNRNPA0, SMAP1, ARRB2, LEPROTL1, MRPS21, PSMB6, PDXDC1, DDX3X, PSMD4, GLTP, ATIC, BCAS2, NUP37, APEX1, WDR27, ZNF830, AKT1, CD44, ZNF581, HMGN1, TRADD, SF3B5, NDUFS5, SEMA3E, NHP2, EGFR, GLRX3, ASPM, RAB11A, METTL14, TXNIP, MPC1, NAPG, SMARCE1, RPP21, BOLA2, ALG12, SNX2, ZNF322, NEDD8, BAX, CGGBP1, CERS6, FAM162A, RTN4, RO60, XKR6, ATP6V1A, CALM1, DDT, NDUFS3, RNF130, DBNDD1, POMT2, EIF2S1, USP9X, SUMF2, RASSF5, PIP4K2A, KLF2, FLII, SRI, SARAF, EXOSC5, NME1-NME2, HNRNPC, SERPINB5, SIM2, EEF1D, PDCD4, PUF60, GSDMB, SNX3, ITPRIP, PSMB5, ELOVL5, PFN2, ABCB6, LAMTOR2, ARF4, TPM2, SIRT2, FBN2, ELOVL1, EXTL3, ANAPC5, KBTBD4

Column: 41467_2023_37914_MOESM6_ESM.xlsx-398386_2_data_set_7469036_rs05s-SYMBOL
Caption: To winnow targets further, we leveraged the known **3**  Supplementary Data 3
Genes (87): ZNF581, TUBB4B, TBCB, CLTCL1, CCNE1, ME1, NDUFS5, NOP58, HMGN3, ZNF239, DBI, PHPT1, SMAP1, SRSF1, PTGES3, TXNIP, CYTH3, SCARB2, EIF4A1, CLSTN1, ZNF322, FLVCR2, SDHC, XRCC6, MTUS1, CFDP1, CKS1B, ZNF568, NME1, SPCS2, ARV1, BCAS2, HNRNPC, DDX3X, GGCT, MYOF, TTI1, ALDH7A1, MIF4GD, CSE1L, KIF20A, WARS2, SNX15, HNRNPR, CLCA2, ELMOD3, PFN2, SYVN1, FASTKD4, NUP37, KPNB1, ATOX1, TBC1D14, SLC25A4, CGGBP1, PSMB3, ZNF69, BAX, ATP5F1A, ATP5MC1, TSEN2, AUP1, APH1A, DLG5, PTMA, NHP2, DSP, RGMB, DYNLL2, CUTA, MRPS21, PFKP, KARS1, PSMB5, APLP2, SRSF2, LINS1, CDC25B, H3-3A, PGRMC1, SF3B5, SFRP1, TULP3, SEMA3E, PKM, CERS6, TTLL12

Column: 41467_2023_37914_MOESM8_ESM.xlsx-BirA-CSE1L-ProteinName
Caption: We scaled up from 3D culture to 1**5**  Supplementary Data 5
Genes (408): LAD1, STAT3, H1-1, COPG1, TCOF1, DIAPH1, MCM3AP, NDRG1, ATXN2, GAPDH, BAG3, DSC1, SYNE1, DNAJC11, NUP214, ESYT2, AP2A2, H3-3B, CLTC, RPS9, CYFIP2, RPL29, H2BC5, SNX1, LARS1, TUBG1, CAST, IARS2, YBX1, RPL23, FLNC, NSFL1C, PCBP2, KPNA1, LRPPRC, PSMD3, TUBB4B, FLNA, EPPK1, LAMC1, NSUN2, CKAP5, TXNL1, DDX5, RPS3, PCCB, HSPA1B, EMD, PSMD14, HSPB1, PKM, SLC25A12, CCT3, HNRNPA1, RUVBL2, TUBA3C, KLC1, RPS2, ACTB, ARFGEF2, LDHA, RPL17, NACA, KRT6A, EIF3L, RPL27, AHNAK2, ECPAS, A2M, CCT6A, OAS3, CFL1, CCDC137, PSMC2, NCOA6, TPR, LAMA1, KRT17, HP1BP3, HNRNPU, ADAR, SLC3A2, G3BP1, SH3KBP1, KRT2, NUP153, RPL24, JPT2, TAB2, CTTN, CEP170, EIF4A3, PC, PFKL, IARS1, NNT, ANXA2, CYFIP1, CAND1, SUCLA2, KRT7, PYGL, KIAA1217, ERAP1, ARF4, SF1, RANBP2, KRT18, SLC25A6, CD2AP, EIF4G1, ATP5F1B, CALD1, VARS1, ABCE1, WDR1, IGF2BP2, PLEKHA1, ARF5, HSPA8, RPS23, WBP11, RPLP0, MAP7D3, HMGN4, ACTA2, PRKDC, MARK2, PSMD1, SAP130, NUP133, ATXN2L, COPG2, TAGLN2, RPL7A, SLC25A5, RPL23A, ACTBL2, DDX3X, HSPA9, RPL4, KRT14, SLC25A13, RPL31, CAPN2, RGPD2, HMGA1, RPL3, SLC1A5, LAMB1, TUBB, KRT33B, KRT10, SERBP1, ITGB4, PYCR2, ALYREF, TRIM28, NMT1, NUP93, FAM120A, DHCR7, TCP1, TPD52L2, POTEE, TUBB6, SQOR, RECQL, RANGAP1, KRT6B, FLNB, PRSS2, FARSB, SRPRA, RARS1, HSP90AB1, KRT5, PRRC2B, LASP1, KLC2, RPL11, ATP1A1, ATP5F1A, RPL28, CHTOP, ATP13A1, SSBP1, GART, FASTKD5, RPL21, ALDH18A1, PYGB, AIFM1, MINK1, NCLN, HYOU1, ALB, RPS3A, TUBA4A, H1-10, KIAA1143, SEC23A, C11orf98, TAOK2, NUP205, DYNC1H1, STAT1, GCN1, RPL32, NUP107, RPL6, NUP50, PCCA, EIF4A1, EMC1, IFT74, ASS1, PHB2, EGFL6, RPL8, EEF2, EWSR1, UBAP2L, PCNP, IMMT, ACOT9, YBX3, HDGF, ACACA, LPP, RPS7, DNM1L, AP2A1, PSMD2, RPS20, CCT8, RPL34, SACK1H, RBM14, CRYBG1, EGFR, RPS14, SFXN3, EPRS1, PHB1, TUFM, SEC61A1, FLII, TUBB2A, RPS25, H1-2, XPO7, TRIM29, MYO1B, HNRNPA0, DDX17, CCT5, C1orf116, PRRC2A, HSPA5, RPS6, MCCC1, RANBP1, UPF1, SEC24C, CIC, MAP4, HRNR, CCT4, CDK1, PDAP1, CHMP4B, MISP, PFKM, RPS15, RPL13A, RACK1, PDLIM4, UBA52, RBM34, TAP2, GOLGA3, RPL26, HADHB, UBAP2, RAN, PTMS, STMN1, SLC25A3, HNRNPM, PCBP1, ARCN1, ACAT1, CORO1B, GTF2F2, RAB1A, SARNP, RPL12, NPM1, USP14, EIF4A2, RPS11, RANBP3, RAPH1, RPL13, FUBP1, CNOT12, NHSL3, MYO1A, SYNE2, LRBA, KRT1, KRT86, KRT36, VWA8, TES, MRTFB, JPT1, LDHB, KRT9, KRT16, HSP90AA1, CSE1L, RPL27A, MTOR, PALM2AKAP2, DDB1, FASN, VDAC2, VCPIP1, ENO1, SNAP29, HSPD1, PLEC, STAU1, EIF2A, DSP, NID1, RPL5, HMGA2, CAPN1, RAI14, NUP160, H1-5, UBR4, AFG3L2, MYH9, PKP3, ATAD3A, EIF3D, SLC7A5, MAOA, RPL36A, H1-3, TLN1, UQCRC2, ERBB2, RPL22, PDLIM5, TNS4, PYCR3, PDLIM1, RAB1B, UGGT1, WASHC5, SFXN1, KPNB1, CDIPT, HIP1R, MTHFD1, ATP5F1C, PRRC2C, TNRC6B, AHNAK, LMNA, ZYX, LRRFIP1, RPL10, HCFC1, MYO1C, MRE11, TRAP1, ZHX3, CHMP2B, ACLY, COPB1, NUCKS1, ATP2A2, RPL35, PLIN3, TANC1, KRT85, CARMIL1, CWC15, NUCLEOLIN, PFKP, DCTN1, VRK1, COPA, CDV3, RPS4X, EEF1A1, TOR1AIP1, PYM1, SLAIN2, ACACB, ERBB4, EXOC4

Column: 41467_2023_37914_MOESM8_ESM.xlsx-BirA-NUP37-ProteinName
Caption: We scaled up from 3D culture to 1**5**  Supplementary Data 5
Genes (407): KRT10, PFKL, CLTC, NUP153, SACK1H, DVL3, USP14, RRS1, RPL26L1, GFPT2, VCPIP1, TCP1, FLG, PRKDC, SNAP29, EIF4A2, RPL13A, FLG2, NACA, LDHB, COPA, ALYREF, LMNA, G3BP1, PSMD1, PLIN3, KRT18, YWHAZ, RPS15A, HNRNPA0, VIM, LASP1, PSMC1, EIF4A3, ACLY, TUBB3, TUBB2A, MAOA, IGF2BP2, KRT6B, CHTOP, CTTN, CYFIP1, HNRNPA1, ALB, RPS3A, TXNL1, PRRC2C, RPL17, RPL32, PHB1, PSMD2, SLC25A13, HSP90AB1, RPS20, DDX1, EEF1G, KRT78, RPF2, RPL27, SNRPD3, RPS2, PARP9, GART, TAGLN2, KRT9, NOMO1, PCCA, PRDX1, HSPA1B, EIF4G1, SEC24C, NUP160, CKAP4, SH3KBP1, PC, RPLP0, TUBB6, FLNB, STT3A, RBM14, CDSN, CDK1, SLC25A6, TECR, KRT14, ASS1, RPS23, DNAJC10, NUP37, KRT2, EPPK1, KPRP, RPL22, CAD, GCN1, PYCR3, CCT6A, ACOT9, SLC25A12, KRT17, TTC27, RPL7A, YBX1, GSDMA, ALDH18A1, UQCRC2, TES, HSPB1, UPF1, SERPINB5, HCFC1, KRT80, TUBA1C, ACTB, ARHGEF2, PYCR2, KRT85, RECQL, ATP5F1A, NUCLEOLIN, LAMB1, SSR4, H2AC4, F2, NUDC, CCT5, DYNC1H1, CORO1B, RPL18A, HSPA9, RPL37, WDR1, PGD, CCT4, MAP4, CCT8, KRT6A, HNRNPM, AZGP1, SERBP1, MRE11, FLNC, POLDIP3, RPS25, NNT, NPM1, XRCC6, LAMC2, HSP90B1, KRT73, RPS26, RPL13, RPL35, PFKM, LAD1, CRK, ERBB2, RPL3, EIF4A1, CDIPT, NAMPT, PHB2, SEC23B, HINT1, SFXN1, STMN1, HRNR, YBX3, PTBP1, SEC61A1, KRT8, FASN, RPS14, DNM1L, EBNA1BP2, NSFL1C, RPN2, RPL5, RPS9, DCD, PRPS1, AP2A2, RHEB, FGG, ATP2A2, MYO1C, ASCC3, MISP, RAN, WDR5, PYGB, RPL28, HSPA5, NID1, ANXA2, TUBB, AP3B1, ARCN1, CACYBP, HLCS, RPS15, TRIM29, DARS1, GFPT1, C11orf98, AHNAK2, TAB2, RPS4X, EEF2, RPL31, EIF2S3, ARF3, PCNP, RPL36, GAPDH, RPL11, VTN, UBAP2L, EIF3E, DSG1, CCDC86, RPL23A, CAPN1, SUCLA2, ATP1A1, H1-4, EIF3C, H1-3, KRT77, SERPINH1, ESYT2, LAMA1, RPL8, CCT3, RANBP3, PSMD14, ARF5, RPL35A, AP2B1, RPL36AL, SLC7A5, KRT4, RPL23, PCCB, EGFR, HYOU1, AHSA1, RPSA, KRT7, JUP, TUBB1, RPL34, EEF1A1, DDX17, VDAC3, ACAA2, RUVBL2, CFL1, RAB1B, RARS1, RPL7, SSBP1, CAST, PDLIM4, C1orf116, DPP9, HADHB, MRTFB, PDLIM5, HMGN4, PCBP1, SUGT1, HSP90AA1, TLN1, TUFM, RBM34, SEC23A, HNRNPU, DIS3, ATP5F1B, RPL12, RPS7, PKM, KIF5B, VDAC2, MCCC1, CALD1, EEF1D, AIFM1, VCP, COPG1, RPS3, FGFBP1, RPL36A, DVL2, ACTG2, FAU, AP1B1, CCN1, PSMC6, EFHD2, DHX9, ABCE1, LAMC1, FDPS, RPL26, FLNA, TUBG1, ACTBL2, KRT1, PDIA4, SERPINC1, PFDN2, RPL27A, ATAD3A, ATXN2L, EPRS1, CCAR2, TUBA4A, AHNAK, TPR, RPN1, DCTN1, RPL18, YWHAQ, MYO1B, STAT1, STAU1, H1-5, DHCR7, KRT6C, SQOR, DDX3X, IARS2, KRT13, POTEE, MTHFD1, LIMA1, EIF2A, KRT5, SNRPD2, RAB1A, COPB1, H2BC12, TRAP1, RPS6, CCT2, KRT81, RPS24, KYAT3, SRP72, ARF4, H1-1, FARSB, SLC3A2, NOP16, KATNAL2, RACK1, HSPA8, LLPH, TAOK2, PTBP3, RPL29, LDHA, CAPN2, ZYX, AHCY, DDOST, KRT16, PCNA, KRT84, HNRNPK, DSP, EHD4, CD2AP, NGDN, RPL4, H1-2, SLC25A3, PCBP2, ATP5F1C, RPL21, H3-3A, RPL24, SAMD9, ACACA, AP2A1, A2M, YARS2, LONP1, RPS11, H1-10, DARS2, SMPD4, DDX5, SF3A2, ENO1, LAMB3, PYGL, SLC25A5, PSMD3, USO1, PRDX2, NUCKS1, TUBB4B, UBA52

Column: 41467_2023_37914_MOESM4_ESM.xlsx-398386_2_data_set_7469034_rs05s-SYMBOL
Caption: ready to tackle multicellular phenomena like DEs. We adopted a premise similar to recent work2**1**  Supplementary Data 1
Genes (207): EIF3H, MRPS21, EIF3M, IL18, NPC2, LDHA, EIF3B, FGD2, ENY2, ATP5PF, SSU72, RPS25, HSP90AA1, CUTA, SMOX, MED22, ENTPD3, NDUFAB1, PRDX5, MAT2B, P4HA2, MGST3, NME1, NDUFB2, NDUFA8, PATL1, GADD45GIP1, RNPEP, INPP5K, GNB1, SIM2, PDLIM1, POMP, IL24, MRPL4, IQCK, CAPNS1, NDUFB11, TUBA1B, OVGP1, NOP53, ATP5MC2, UBE2V2, HARS2, INPP5A, ADSL, UQCRFS1, BRI3, SF3B5, ATP5F1D, SEC61B, MRPL24, COX7B, TRMT112, MT1E, INSIG1, FIS1, GRINA, TKT, CS, FABP5, SLC39A1, OBI1, AP2M1, CCDC28B, TMED3, COX5A, RTN3, NDUFA2, CLTA, ATOX1, ECI1, CCT6B, PRPSAP2, KRT10, INTS12, GTF3A, MAP7D1, PDCD5, S100A8, ZNF473, FAM171A1, PFN1, TMA7, PTBP1, PVR, CST3, PTOV1, BEX3, IL17RD, AKR1B1, COX7A2, ZMYM3, BOLA2, NUBPL, PRDX4, PIP4K2A, RPP21, AKR1C3, CDC37, RPS27L, SPTBN1, ZNF205, PFDN5, CCT3, YIPF5, VPS28, NDUFS2, TNIP1, S100A16, FOXQ1, ATP5IF1, HK1, ANGPTL4, PIGW, DDX17, ECHS1, CDC25B, COX5B, CDKN1A, NHP2, DCTN2, CTNNA1, OAZ1, GSTK1, SOD2, PSMB4, AMOTL2, RAD23A, GRHPR, ID1, NOP10, SLPI, RNF20, HINT3, SERPINA3, ELK1, TAF7, NDUFA7, ISY1, POLD2, SLC3A2, NENF, SMARCA2, SHC1, SLC7A5, SNRPB, ATF5, ZNF638, SOCS2, DDT, APTX, TIMP1, MT2A, APRT, NAA38, TSC22D1, HMGN2, EPRS1, EIF3L, PSMD2, LAMTOR2, HSPA9, GTF2H5, HMGA1, PTPN13, YWHAQ, PPM1K, PRDX1, APOC1, KRT14, PSMB6, LUC7L2, NDUFB1, SIRT3, MTPN, WASL, SAT2, KRT81, SCRN1, TSTD1, HIGD2A, PKM, SEC61G, PRDX3, RNASEK, CIAO1, TP53INP1, BRD3, N4BP2, EFNA1, PSMB5, SPRR1B, AP2S1, PRPF38A, SFN, CA12, PARK7, TRIM47, TUBA1C, ETFB, LAPTM4A, ANPEP, SPHK2, RAX2, FDFT1, ALOX15B
